Paper: PMC12755225
Gene lists read by software from the paper's tables and supplementary files (Rummagene). Names were converted to human gene symbols, whatever the organism studied; row order is not kept.

Column: SMO2-3-e70020-s001.docx-8-PI
Genes (10): PI3, SERPINA4, SERPINB1, SERPINB10, SERPINB5, SERPINB6, SERPINB8, SERPINB9, SERPINE2, SERPINI1
